Paper: PMC7301525
Gene lists read by software from the paper's tables and supplementary files (Rummagene). Names were converted to human gene symbols, whatever the organism studied; row order is not kept.

Column: 12935_2020_Article_1344.nxml--Variables
Caption: and ITGB members in predicting OS in patients with HGSOC using TCGA dataset (Table **2**)  The prognostic significance of ITGA and ITGB superfamily members in predicting OS in HGSOC patients in TCGA datasetHR (95% CI)AgeStageEarlyLateDebulkingOptimalSuboptimalITGA1ITGA2ITGA4ITGA5ITGA6ITGA7ITGA8ITGA9ITGA10ITGB1ITGB2ITGB3ITGB4ITGB5ITGB6ITGB7ITGB8
Genes (17): ITGB1 ITGA5 ITGB8 ITGB5 ITGA7 ITGB6 ITGA2 ITGA4 ITGB2 ITGA9 ITGA10 ITGB7 ITGB4 ITGA1 ITGA6 ITGA8 ITGB3
